Gene lists read by software from the paper's tables and supplementary files (Rummagene). Names were converted to human gene symbols, whatever the organism studied; row order is not kept.

Genes (367): IRF3, FLI1, OAS2, MX1, DHX36, SPI1, NOTCH1, ERAP1, LPCAT2, CD14, ANXA1, VPS45, OAS3, SPP1, RB1, CTSH, RXRA, CD180, RACK1, ERBIN, YY1, APOBEC3G, IRAK1, NFKB2, CARD16, DOK3, SCAF11, HDAC1, CYBA, TRAF1, SAMHD1, BCL2, ITPR1, RAD23A, NR3C1, XDH, TREM2, GBP2, NEU1, PTMA, ELAVL1, PLCG2, HSP90B1, HMGB1, STAT5A, TUFM, PLSCR1, IFIT1, SMARCA2, C4A, AIMP1, CTSS, TRPV2, PQBP1, CD53, COPS8, MIF, HMGB3, PPP1CA, IL18, C3, AIP, MAPK1, PRKCA, STAT4, ZC3HAV1, GLRX, IFNGR1, PRKRA, IRF5, ICAM1, GRN, STAT3, CXCL8, DDX60L, XIAP, COX5B, MAPK14, S100A10, TRAF2, SMARCA4, PRMT1, DICER1, PDE12, CYBB, STING1, CTSD, ELOB, RPS19, MOV10, IFIH1, CLTC, CCNA2, LGALS1, DHX9, RELB, FXR1, LYN, HMGN2, HSPBP1, RCAN1, GNAI2, PPIA, RBCK1, XRCC5, PTK2, NAMPT, HSF1, DHCR24, NLRP3, ATG5, CCL5, CARD6, PTK2B, CARD9, ADAM10, IMPDH2, HRH4, RHBDF2, ADAR, NCKAP1L, SYK, BIRC5, NUP214, OTUB1, ITGB2, TBK1, ASCC3, ITPR3, C5AR1, TRPM2, GSK3B, MSR1, STAT1, SIRPA, RNF31, PCBP2, CBL, ANKRD17, MTOR, HNRNPL, MAP2K3, HSPA14, BID, NRAS, SCARB1, ARRB2, LGALS8, CCDC88A, CTCF, CASP8, MAP2K4, UBE2N, HLA-E, PTGES, PPP3R1, TOMM70, CTSB, USP7, PLEC, PML, TRIM28, PSTPIP1, STAT2, NLRX1, GSK3A, EIF2AK2, SLAMF8, CNPY3, ILF3, MERTK, ATG9A, SQSTM1, UNC93B1, SNAP23, NKIRAS2, SMARCE1, MAPKAPK2, TOLLIP, S100A9, MLST8, RELA, CD63, WDR62, AP3B1, IRF8, JMJD6, PIK3AP1, TPST1, BST2, IFI16, MMP9, G3BP1, IRAK4, GSTP1, CYLD, ELF1, PIAS1, TLR2, SIGLEC9, LGALS9, MFN2, EPS8, ELP2, INPP5D, SNX27, PRTN3, CASP4, MAP2K2, VASP, TYK2, RIPK1, GOPC, CDK9, RPL19, CD36, PPP1CC, FADD, ITGB3, CCNT1, PPP4C, CASP1, GNAI3, OAS1, TIPE2, ATG16L1, NFKB1, MAP3K4, TRIM25, PTPN6, STIM1, RAD21, MAVS, ARF6, STAT5B, PTPN11, PLAUR, HSP90AA1, SIGLEC7, WAS, BCL3, PRKDC, TRADD, ITGAX, HDAC2, GLI1, NUP153, PSMA7, NLRC3, DNM1L, ELOC, RNASEL, CASP10, MYH9, PTPN2, TRAF3, IKBKB, TRAF6, SHARPIN, LAT, AKT1, DDX21, AHR, S100A8, LGALS3, PRKACA, CD37, MTA1, PYCARD, EIF4E, RIPK2, PURA, CAPRIN1, TXNIP, ANXA2, PPP3CA, HMOX1, PRKCD, UBE2V2, PKLR, IRF2, TRIM56, TRAFD1, LAIR1, KHSRP, RIGI, IL1B, MYD88, CRKL, CTSG, ANO6, BTK, ITGB1, ITGA3, PACSIN1, RFTN1, TANK, IKBKG, CHUK, UBQLN1, DR1, PIK3CB, MKNK1, STUB1, CREB1, NXN, GNB2, ITGAM, DDX1, ISG15, DDX41, PIK3C3, STAT6, LRRFIP1, CD46, CDK6, ANXA4, TRIM21, ISG20, SUGT1, USP4, ITGAV, AMFR, SMAD4, IFIT3, SRC, KPNA1, TPP2, CEBPB, CSK, ABCG1, DDX3X, MX2, REL, YWHAE, CASP7, BECN1, XRCC6, PTGES2, CD300A, ARHGAP15, EFTUD2, C2, AAMP, SPHK1, PIN1, MAP3K7, ITCH, NFKBIE, ERN1, RAC2, C1QBP, PIK3R1, PKN1, HMGB2, COPS5, RAC1, HSPD1, MAPK9, PCBP1, RUNX3, NLRP14, MAP2K1, RICTOR, PLA2G4A, PTPRC, MFF
Column: Table_8.xlsx-S8-S8_List_of_proteins_involved_in_innate_immune_signaling_Pinto_et_al_2020
Caption: revealed differences in the expression of known downstream effector proteins ( Figure 5A and **Supplementary Table 8**)  Click here for additional data file

Genes (67): NLRP3, FADD, CHUK, IL1B, CCL5, AKT1, TRAF6, RIPK1, IFI16, TBK1, SQSTM1, DHCR24, TRADD, RELB, ITPR1, TLR2, PYCARD, RIPK2, IKBKB, GNAI3, REL, PIK3CB, PTK2, IRAK4, UBQLN1, AIMP1, BCL2, BECN1, IKBKG, IRF3, NFKB1, XIAP, MLST8, TRAF2, ERAP1, IRAK1, MYD88, CYBB, CASP4, MAP3K7, TRAF3, CD36, ERN1, NAMPT, RELA, CNPY3, DNM1L, MIF, ATG16L1, HMOX1, GSTP1, PRKACA, CD14, CASP8, PIK3R1, MTOR, IL18, GSK3A, TRIM21, CASP1, MFN2, UNC93B1, HMGB1, STAT3, TREM2, NFKB2, CD180
Column: Table_8.xlsx-S8-Unnamed_40
Caption: revealed differences in the expression of known downstream effector proteins ( Figure 5A and **Supplementary Table 8**)  Click here for additional data file

Paper: PMC8255674
